Source: Rummagene, which extracts columns of genes from supplementary tables. Genes are given as human symbols even where the study used another organism, and not in the table's order.

Genes (151): ABCC3, ABL1, AGRN, ALOX5, ARHGDIA, ARRB1, BAIAP2, BCAR1, BIRC6, CAPN1, CAPN2, CARD9, CASP10, CCL22, CCN2, CCRL2, CD34, CD3E, CDC34, CDC42, CDKN1A, CEBPB, CSF1R, CSF3R, CSK, CTSZ, CTTN, CXCL11, CYBB, CYP19A1, DENR, DGKQ, DNMT1, EFHD2, EIF1, EIF2AK2, ENPP2, FADD, FAS, FCAR, FCER1G, FER, FES, FOS, FTH1, FZR1, G6PD, GBP1, GDI1, GNB1, GNB2, GYS1, HDAC5, HDAC7, HLA-A, HLA-B, HLA-C, HLA-E, HPCAL1, HRAS, ICAM1, IFI16, IFI44, IFIH1, IFIT2, IFIT3, IKBKG, IL13RA1, INF2, INPPL1, IRAK1, IRF1, ITGA2B, ITGA5, ITGA8, ITGAM, KPNB1, LCP2, LGALS3, LUM, LY96, MAFG, MAPKAPK2, MCL1, MKNK1, MMP14, MUC1, MX1, MX2, MYD88, NCOR2, NFAT5, NFKB2, NIBAN2, NOD1, NOD2, NOTCH1, OAS3, OASL, PECAM1, PFKFB3, PLXNB2, PML, PRKCD, PRMT2, PTGS1, PTPN11, PTPN6, PTPRC, PYCARD, RAC1, RAC3, RELA, RELB, RGS5, RIOK1, RIPK2, ROCK2, RPS6KA4, RRAS, SHC1, SIGLEC1, SIRPA, SLC45A3, SLC9A1, SLC9A3, SNCG, SOCS1, SOCS3, STAT2, TAGLN, TGFB1, TGM1, THBS1, TLR5, TNFAIP3, TNFRSF14, TOLLIP, TPM1, TPM3, TPM4, TRAF6, TWIST1, UBD, UBE2E1, UBE2G1, UBE2N, UBE2O, UBE2R2, UNC93B1, VAV2
Column: media-1.xlsx-S4_-_PhosphoSitePlus_-_cSrc-GENE

Genes (130): ABCC3, AGRN, ARRB1, BCAR1, BIRC6, CAPN1, CAPN2, CARD9, CASP10, CCL22, CCN2, CCRL2, CD34, CD3E, CDC34, CDC42, CEBPB, CSF1R, CSF3R, CSK, CTSZ, CXCL11, CYBB, CYP19A1, DENR, DGKQ, DNMT1, EFHD2, EIF1, EIF2AK2, ENPP2, FADD, FAS, FCAR, FCER1G, FZR1, G6PD, GBP1, GDI1, GYS1, HDAC5, HDAC7, HLA-A, HLA-B, HLA-C, HLA-E, HPCAL1, ICAM1, IFI16, IFI44, IFIH1, IFIT2, IFIT3, IKBKG, INF2, INPPL1, IRAK1, IRF1, ITGA2B, ITGA5, ITGA8, ITGAM, KPNB1, LCP2, LGALS3, LUM, LY96, MAFG, MAPKAPK2, MCL1, MMP14, MUC1, MX1, MX2, MYD88, NCOR2, NFAT5, NIBAN2, NOD1, NOD2, OAS3, OASL, PECAM1, PFKFB3, PLXNB2, PML, PRKCD, PRMT2, PTPN6, PTPRC, PYCARD, RAC1, RAC3, RELB, RGS5, RIOK1, RIPK2, ROCK2, RPS6KA4, SHC1, SIGLEC1, SIRPA, SLC45A3, SLC9A1, SLC9A3, SNCG, SOCS1, SOCS3, STAT2, TAGLN, TGFB1, TGM1, THBS1, TLR5, TNFAIP3, TNFRSF14, TOLLIP, TPM1, TPM3, TPM4, TRAF6, TWIST1, UBD, UBE2E1, UBE2G1, UBE2N, UBE2O, UBE2R2, UNC93B1, VAV2
Column: media-1.xlsx-S4_-_PhosphoSitePlus_-_cSrc-PROTEIN

Genes (126): ABCE1, ADA, ADD3, ADGRE5, AGPAT4, AKT3, ANXA5, APBB1IP, ATM, BACH2, BIN1, BIRC6, CBLB, CCR2, CCR5, CCR7, CD247, CD28, CD3D, CD3E, CD3G, CD44, CD47, CD48, CD5, CD7, CD86, CD96, CLEC2B, CTSS, CXCR4, CYBB, DENR, DGKA, DNMT1, EIF1, ETS1, FCER1G, FCRL3, FLI1, FMNL3, GAS7, GIMAP4, GIMAP5, GIMAP6, GIMAP7, GNAI2, GZMK, HCK, HCLS1, HEG1, ICAM1, ICAM2, ICOS, IKZF1, IKZF3, IL10RA, IL2RB, IL2RG, IL7R, IRF4, IRF8, ITGA4, ITGAL, ITGB2, ITK, JAK1, JAK3, KLRF1, LAPTM5, LCK, LCP2, LEF1, LYN, MAP4K1, MAP4K4, MYO1F, NFAT5, NFATC1, NFATC2, NFATC3, NFKB1, NR3C1, P2RY8, PDGFRB, PEA15, PECAM1, PIK3CD, PPARG, PRKCB, PRKCQ, PTPN12, PTPN22, PTPRC, PYHIN1, RBPJ, RHOG, RIOK1, S1PR1, SATB1, SELL, SH2B3, SH2D1A, SH2D2A, SH3KBP1, SH3YL1, SIGIRR, SLA, SLAMF6, SLAMF7, STAT4, STK10, TBX21, TCF4, TCF7, TECPR1, TGFB1, THEMIS2, TIGIT, TMEM204, TNIK, TRAF3IP3, TXK, TYROBP, VIM, ZAP70
Column: media-1.xlsx-S4_-_PhosphoSitePlus_-_Fyn-GENE

Genes (110): ABCE1, ADA, ADD3, AGPAT4, ANXA5, APBB1IP, ATM, BACH2, BIN1, BIRC6, CBLB, CCR2, CCR5, CCR7, CD247, CD28, CD3D, CD3E, CD3G, CD44, CD48, CD5, CD7, CD86, CD96, CLEC2B, CTSS, CXCR4, CYBB, DENR, DGKA, DNMT1, EIF1, FCER1G, FCRL3, FLI1, FMNL3, GAS7, GIMAP4, GIMAP5, GIMAP6, GIMAP7, GZMK, HEG1, ICAM1, ICAM2, ICOS, IL10RA, IL2RB, IL2RG, IL7R, IRF4, IRF8, ITGA4, ITGAL, ITGB2, ITK, JAK1, JAK3, KLRF1, LAPTM5, LCP2, LEF1, LYN, MAP4K1, MAP4K4, MYO1F, NFAT5, NFATC1, NFATC2, NFATC3, P2RY8, PDGFRB, PEA15, PECAM1, PIK3CD, PPARG, PRKCB, PTPN12, PTPN22, PTPRC, PYHIN1, RBPJ, RHOG, RIOK1, S1PR1, SATB1, SELL, SH2B3, SH2D1A, SH3KBP1, SH3YL1, SIGIRR, SLAMF6, SLAMF7, STAT4, STK10, TBX21, TCF4, TCF7, TECPR1, TGFB1, THEMIS2, TIGIT, TMEM204, TNIK, TRAF3IP3, TXK, TYROBP, ZAP70
Column: media-1.xlsx-S4_-_PhosphoSitePlus_-_Fyn-PROTEIN

Genes (332): ACSL1, ACTR2, ADAM8, ADGRE2, ADGRE5, AGO2, AIF1, AKAP13, ALOX5, AOAH, APBB1IP, ARHGAP15, ARHGAP25, ARHGAP30, ARHGAP9, ARHGDIB, ARL11, ARPC1B, ARRB2, ASAP1, B2M, B4GALT5, BANK1, BASP1, BAZ1A, BCL6, BID, BIN2, BIRC3, BIRC6, BTK, CAP1, CASP5, CCR1, CCR2, CCR5, CCR7, CCRL2, CD19, CD244, CD247, CD300A, CD300LB, CD300LD, CD300LF, CD37, CD3E, CD44, CD48, CD79A, CD79B, CD82, CD83, CD84, CD86, CEBPB, CFLAR, CHST15, CIITA, CLIC1, CMTM6, CORO1A, COTL1, CSF1R, CSF2RA, CSF2RB, CSF3R, CSK, CST7, CTSC, CTSH, CTSS, CTSZ, CXCR4, CXorf38, CYB5R4, CYBA, CYBB, CYTH1, CYTH4, DAPP1, DENR, DNMT1, DOCK2, DOCK8, DOK2, DOK3, EFHD2, EIF2AK2, EP300, ETS2, ETV6, FAS, FCAR, FCER1G, FCGR2A, FCGR2B, FCGR3A, FER, FERMT3, FES, FGD3, FGR, FLI1, FPR1, FPR2, FTH1, FYB1, FYN, GBP1, GIMAP4, GLIPR2, GMFG, GMIP, GNAI2, GNB1, GNB4, GPSM3, GRB2, HAVCR2, HCK, HCLS1, HCST, HERC5, HLA-A, HLA-B, HLA-C, HLA-DMB, HLA-DPA1, HLA-E, HLA-F, HSH2D, HSPA6, HVCN1, ICAM1, ICAM3, IFIH1, IFIT2, IFIT3, IFITM2, IFNAR2, IFNGR1, IGF2R, IGSF6, IKZF1, IL10RA, IL13RA1, IL16, IL17RA, IL18, IL1B, IL2RB, IL2RG, IL4R, IL6R, IL7R, INPP5D, IQGAP1, IRAK3, IRF1, IRF5, IRF8, ITGAL, ITGAM, ITGB2, JAML, KLHL6, KPNB1, KYNU, LAIR1, LAPTM5, LAT2, LCK, LCP1, LCP2, LGALS9, LILRA4, LILRB1, LILRB2, LILRB3, LITAF, LMNB1, LST1, LY96, LYST, LYZ, MAP3K5, MAP3K8, MARCO, MCL1, MEF2C, MKNK1, MMP9, MNDA, MPEG1, MS4A6A, MSN, MX1, MX2, MXD1, MYD88, MYH9, MYO1F, NAMPT, NCF1, NCF2, NCKAP1L, NFAT5, NFKB1, NFKBIA, NFKBIE, NIBAN1, NMI, NOD2, OASL, OSTF1, P2RX1, PAG1, PAK2, PARVG, PECAM1, PELI1, PIK3AP1, PIK3CD, PIK3CG, PILRA, PLAUR, PLBD1, PLCG2, PLEK, PLXNC1, PPBP, PRKCB, PRKCD, PRMT2IP, PSMB10, PSMB8, PSME2, PSTPIP2, PTK6, PTPN11, PTPN12, PTPN18, PTPN22, PTPN6, PTPN7, PTPRC, PTPRE, PYCARD, RAB11FIP1, RAB31, RAC1, RAC3, RALB, RASGRP4, RBM47, RBPJ, RCSD1, REL, RELB, RGS18, RGS19, RGS2, RHBDF2, RHOG, RIN3, RIOK3, RIPK2, RIPOR2, RNASE2, RPS6KA1, S100A11, S100A8, SAMD9L, SAMHD1, SAT1, SDCBP, SELL, SERPINB1, SH2B3, SIGLEC10, SIGLEC5, SIGLEC9, SIRPA, SKAP2, SLA, SLAMF1, SLAMF6, SLAMF7, SLC11A1, SLC15A4, SNX10, SOCS1, SOD2, SP100, SP140, SRMS, STAT1, STAT3, STK10, SWAP70, SYK, TAGAP, TAGLN2, TAP1, TGFBR2, THEMIS2, TLR1, TLR2, TLR4, TNFAIP2, TNFAIP3, TNFRSF1A, TNFSF13, TRAF3IP3, TYROBP, UBD, UBE2E1, UBE2G1, UBE2L3, UBE2N, UBE2O, UBE2R2, UBE2S, UNC93B1, VASP, VAV1, VSIR, WAS, WDFY4, WDR6, ZYX
Column: media-1.xlsx-S4_-_PhosphoSitePlus_-_Lyn-GENE

Genes (277): ACSL1, ADAM8, ADGRE2, AGO2, AIF1, AKAP13, AOAH, APBB1IP, ARHGAP15, ARHGAP25, ARHGAP30, ARHGAP9, ARL11, ARPC1B, ARRB2, ASAP1, B2M, B4GALT5, BANK1, BASP1, BAZ1A, BDP1, BID, BIN2, BIRC6, CAP1, CASP5, CCR1, CCR2, CCR5, CCR7, CCRL2, CD19, CD244, CD247, CD300LB, CD300LD, CD300LF, CD37, CD3E, CD44, CD48, CD79B, CD82, CD83, CD84, CD86, CEBPB, CFLAR, CHST15, CIITA, CLIC1, CMTM6, COTL1, CSF1R, CSF2RB, CSF3R, CSK, CST7, CTSC, CTSH, CTSS, CTSZ, CXCR4, CXorf38, CYB5R4, CYBA, CYBB, DAPP1, DENR, DNMT1, DOCK2, DOCK8, DOK2, DOK3, EFHD2, EIF2AK2, EP300, FAS, FCAR, FCER1G, FCGR2A, FCGR2B, FCGR3A, FGD3, FGR, FLI1, FPR1, FPR2, FYB1, GBP1, GIMAP4, GLIPR2, GMIP, GPSM3, GRB2, HCST, HERC5, HLA-A, HLA-B, HLA-C, HLA-DMB, HLA-DPA1, HLA-E, HLA-F, HSH2D, HSPA6, HVCN1, ICAM1, ICAM3, IFIH1, IFIT2, IFIT3, IFITM2, IFNAR2, IFNGR1, IGF2R, IGSF6, IL10RA, IL16, IL17RA, IL18, IL1B, IL2RB, IL2RG, IL4R, IL6R, IL7R, INPP5D, IQGAP1, IRAK3, IRF1, IRF5, IRF8, ITGAL, ITGAM, ITGB2, JAML, KLHL6, KPNB1, KYNU, LAIR1, LAPTM5, LAT2, LCP2, LGALS9, LILRA4, LILRB1, LILRB2, LILRB3, LITAF, LST1, LY96, LYST, LYZ, MAP3K5, MARCO, MCL1, MMP9, MNDA, MPEG1, MS4A6A, MX1, MX2, MYD88, MYH9, MYO1F, NAMPT, NCF1, NCKAP1L, NFAT5, NIBAN1, NMI, NOD2, OASL, OSTF1, P2RX1, PAK2, PARVG, PECAM1, PELI1, PIK3CD, PIK3CG, PILRA, PLBD1, PLCG2, PLEK, PLXNC1, PPBP, PRKCB, PRKCD, PRMT2IP, PSMB10, PSMB8, PSME2, PSTPIP2, PTPN12, PTPN22, PTPN6, PTPRC, PTPRE, PYCARD, RAB11FIP1, RAB31, RAC1, RAC3, RALB, RASGRP4, RBM47, RBPJ, REL, RELB, RGS18, RGS19, RGS2, RHBDF2, RHOG, RIN3, RIOK3, RIPK2, RIPOR2, RNASE2, S100A11, S100A8, SAMD9L, SAMHD1, SAT1, SELL, SERPINB1, SH2B3, SIGLEC5, SIRPA, SKAP2, SLAMF1, SLAMF6, SLAMF7, SLC11A1, SLC15A4, SNX10, SOCS1, SOD2, SP100, SP140, SRMS, STAT1, STAT3, STK10, SWAP70, TAGAP, TAGLN2, TAP1, TGFBR2, THEMIS2, TLR1, TLR2, TLR4, TNFAIP2, TNFAIP3, TNFRSF1A, TNFSF13, TRAF3IP3, TYROBP, UBD, UBE2E1, UBE2G1, UBE2L3, UBE2N, UBE2O, UBE2R2, UBE2S, UNC93B1, VASP, VAV1, VSIR, WAS, WDFY4, WDR6
Column: media-1.xlsx-S4_-_PhosphoSitePlus_-_Lyn-PROTEIN

Genes (208): ACTR2, ADAR, ANXA5, AP1B1, AP2A1, ARF1, ARF4, ARF6, ARHGDIA, ARL2BP, ARPC1B, ARPC5, ARRB2, ATP6V0D1, B2M, BECN1, BTK, CALR, CAMKK2, CAP1, CAPN1, CAPNS1, CCR1, CCR7, CCT5, CCT8, CD209, CD247, CD36, CD79B, CD86, CDC42, CDK9, CDKN1A, CDKN1B, CFL1, CLP1, CMTM6, CSDE1, CSF1R, CSF3R, CSRP1, CTSB, CTSC, CTSD, CTSS, CTSZ, CXCL12, CXorf38, CYBB, CYTH1, DCAF7, DIAPH1, EEF1D, EIF4A3, EIF4B, EIF4H, EWSR1, FADD, FCAR, FCER1G, FEN1, FKBP4, FUS, GABARAP, GIT2, GNAI2, GNB1, GNB2, GNB4, GSK3B, H3C1, HIF1A, HLA-A, HLA-E, HMGB1, HMGB2, HMGB3, HMGB4, HNRNPA2B1, HNRNPK, HSH2D, ICAM2, ICOS, IFITM1, IFNAR2, IKBKG, IKZF1, IL10RA, IL2RB, IL7R, INPPL1, IRAK1, IRF1, IRF5, IRF8, ITGAL, ITGAM, ITGB2, JAK1, LCP2, LMNB1, LYN, M6PR, MAP2K1, MAP2K4, MAP3K3, MAP3K5, MAPKAPK2, MYD88, MYO1E, MYO1F, NFKB2, NFKBIA, NHERF1, NIN, NRAS, NUDT21, NUMB, OASL, OTUD5, PAFAH1B1, PAK2, PCMT1, PGAM1, PGS1, PIM2, PLAUR, PLEK, PLIN3, PML, POSTN, PPP1CA, PRKCB, PRKCD, PRMT1, PSMB8, PSMD11, PSME1, PTPN1, PTPN11, PTPN2, PTPN6, PTPRC, PYCARD, RAB10, RAB2A, RAB35, RAB7A, RAB8B, RALB, RAP1A, RELA, RELB, RGS19, RHBDF2, RHOA, RHOG, RIPK2, RPL27, RPL3, RPL30, RPL35A, RPLP0, RPS11, RPS16, RPS19, RPS3, RPSA, SDCBP, SEC23B, SELL, SF3B4, SHC1, SIGLEC1, SNAP23, SNU13, SOS2, SSH1, STAT1, STAT2, STAT3, STAT5A, STAT6, SYK, TALDO1, TGFBI, TLE3, TLR6, TLR7, TNFAIP3, TNFRSF14, TOLLIP, TPM4, TSG101, TTYH2, TUBA1A, TUBA1C, TYK2, VASP, VCAM1, VCP, VIM, VPS33A, XRCC6, YME1L1, YWHAB, YWHAZ
Column: media-1.xlsx-S4_-_PhosphoSitePlus_-_Grb2-GENE

Genes (170): ADAR, ANXA5, AP1B1, AP2A1, ARF1, ARF4, ARF6, ARL2BP, ARPC1B, ARPC5, ARRB2, ATP6V0D1, B2M, CAMKK2, CAP1, CAPN1, CAPNS1, CCR1, CCR7, CCT5, CCT8, CD209, CD247, CD36, CD79B, CD86, CDC42, CDK9, CLP1, CMTM6, CSDE1, CSF1R, CSF3R, CSRP1, CTSB, CTSC, CTSD, CTSS, CTSZ, CXCL12, CXorf38, CYBB, DCAF7, EEF1D, EIF4A3, EIF4B, EIF4H, EWSR1, FADD, FCAR, FCER1G, FEN1, FKBP4, GABARAP, GIT2, GSK3B, HIF1A, HLA-A, HLA-E, HMGB1, HMGB2, HMGB3, HMGB4, HSH2D, ICAM2, ICOS, IFITM1, IFNAR2, IKBKG, IL10RA, IL2RB, IL7R, INPPL1, IRAK1, IRF1, IRF5, IRF8, ITGAL, ITGAM, ITGB2, JAK1, LCP2, LYN, M6PR, MAP2K1, MAP2K4, MAP3K3, MAP3K5, MAPKAPK2, MYD88, MYO1E, MYO1F, NHERF1, NIN, NUDT21, NUMB, OASL, OTUD5, PAFAH1B1, PAK2, PCMT1, PGAM1, PGS1, PLEK, PML, POSTN, PPP1CA, PRKCB, PRKCD, PRMT1, PSMB8, PSMD11, PSME1, PTPN1, PTPN2, PTPN6, PTPRC, PYCARD, RAB10, RAB35, RAB8B, RALB, RAP1A, RELB, RGS19, RHBDF2, RHOA, RHOG, RIPK2, RPL27, RPL3, RPL30, RPL35A, RPLP0, RPS11, RPS16, RPS19, RPS3, RPSA, SEC23B, SELL, SF3B4, SHC1, SIGLEC1, SNAP23, SNU13, SOS2, SSH1, STAT1, STAT2, STAT3, STAT5A, STAT6, TALDO1, TLE3, TLR6, TLR7, TNFAIP3, TNFRSF14, TOLLIP, TPM4, TSG101, TTYH2, TUBA1A, TUBA1C, VASP, VCAM1, VCP, VPS33A, YME1L1
Column: media-1.xlsx-S4_-_PhosphoSitePlus_-_Grb2-PROTEIN

Genes (56): ABL1, ALOX5, BCAR1, BST2, CAPN1, CARD9, CASP10, CCRL2, CD3E, CDC42, CSF1R, CXCL11, CYBB, CYP19A1, EIF1, EIF2AK2, FAS, FER, FES, G6PD, GDI1, GNB1, GNB2, HLA-A, HLA-B, HLA-C, HLA-E, HRAS, IKBKG, INPPL1, ITGA2B, LGALS3, MECP2, MMP14, MYD88, NFKB2, OAS1, OAS3, PFKFB3, PRKCD, PTGS1, PTPN11, RAC1, RAC2, RAC3, ROCK2, SHC1, SIRPA, SLC9A1, TGFB1, TGM1, TIMP3, TLR5, TPM1, TPM3, VAV2
Column: media-1.xlsx-S6_-_PTMVar_-_cSrc-GENE

Genes (46): BCAR1, BST2, CAPN1, CARD9, CASP10, CCRL2, CD3E, CDC42, CSF1R, CXCL11, CYBB, CYP19A1, EIF1, EIF2AK2, FAS, G6PD, GDI1, HLA-A, HLA-B, HLA-C, HLA-E, IKBKG, INPPL1, ITGA2B, LGALS3, MECP2, MMP14, MYD88, OAS1, OAS3, PFKFB3, PRKCD, RAC1, RAC2, RAC3, ROCK2, SHC1, SIRPA, SLC9A1, TGFB1, TGM1, TIMP3, TLR5, TPM1, TPM3, VAV2
Column: media-1.xlsx-S6_-_PTMVar_-_cSrc-PROTEIN

Genes (38): ADA, AKT3, APBB1IP, ATM, BIN1, CCR5, CD3D, CD3E, CD44, CD5, CYBB, EIF1, FCRL3, FLI1, GIMAP6, HCK, HCLS1, ICAM2, IL2RB, IRF8, ITGB2, ITK, LCK, LEF1, LYN, NFKB1, NR3C1, PDGFRB, PSTPIP1, PTPN12, RAC2, SH2D1A, SLAMF7, TGFB1, TNIK, TYROBP, VIM, ZAP70
Column: media-1.xlsx-S6_-_PTMVar_-_Fyn-GENE

Genes (31): ADA, APBB1IP, ATM, BIN1, CCR5, CD3D, CD3E, CD44, CD5, CYBB, EIF1, FCRL3, FLI1, GIMAP6, ICAM2, IL2RB, IRF8, ITGB2, ITK, LEF1, LYN, PDGFRB, PSTPIP1, PTPN12, RAC2, SH2D1A, SLAMF7, TGFB1, TNIK, TYROBP, ZAP70
Column: media-1.xlsx-S6_-_PTMVar_-_Fyn-PROTEIN

Genes (94): ADGRE2, AGO2, ALOX5, APBB1IP, ARPC1B, BCL6, BIRC3, BST2, BTK, CASP5, CCR5, CCRL2, CD19, CD3E, CD44, CLEC12A, CSF1R, CTSC, CYBA, CYBB, CYTH1, DOCK2, DOK2, EIF2AK2, EP300, ETV6, FAS, FER, FES, FLI1, FYN, GNB1, GNB4, GRB2, HCK, HCLS1, HLA-A, HLA-B, HLA-C, HLA-DPB1, HLA-DQB1, HLA-DRB1, HLA-E, ICAM3, IFNAR2, IFNGR1, IGF2R, IL1B, IL2RB, IL4R, IRAK3, IRF8, ITGB2, LCK, LCP1, LITAF, LMNB1, MMP9, MYD88, MYH9, NAMPT, NCF1, NCF2, NFKB1, OAS1, PIK3AP1, PLAUR, PLBD1, PLCG2, PRKCD, PSTPIP1, PSTPIP2, PTPN11, PTPN12, RAC1, RAC2, RAC3, RBM47, RIPOR2, SAMD9L, SAMHD1, SERPINB1, SIRPA, SKAP2, SLAMF7, SLC7A7, SRMS, STAT1, STAT3, SYK, TGFBR2, TREM1, TYROBP, WAS
Column: media-1.xlsx-S6_-_PTMVar_-_Lyn-GENE

Genes (72): ADGRE2, AGO2, APBB1IP, ARPC1B, BST2, CASP5, CCR5, CCRL2, CD19, CD3E, CD44, CLEC12A, CSF1R, CTSC, CYBA, CYBB, DOCK2, DOK2, EIF2AK2, EP300, FAS, FLI1, GRB2, HLA-A, HLA-B, HLA-C, HLA-DPB1, HLA-DQB1, HLA-DRB1, HLA-E, ICAM3, IFNAR2, IFNGR1, IGF2R, IL1B, IL2RB, IL4R, IRAK3, IRF8, ITGB2, LITAF, MMP9, MYD88, MYH9, NAMPT, NCF1, OAS1, PLBD1, PLCG2, PRKCD, PSTPIP1, PSTPIP2, PTPN12, RAC1, RAC2, RAC3, RBM47, RIPOR2, SAMD9L, SAMHD1, SERPINB1, SIRPA, SKAP2, SLAMF7, SLC7A7, SRMS, STAT1, STAT3, TGFBR2, TREM1, TYROBP, WAS
Column: media-1.xlsx-S6_-_PTMVar_-_Lyn-PROTEIN

Genes (57): ADAR, ARF1, ARPC1B, BTK, CAMKK2, CAPN1, CD209, CDC42, CDKN1B, CSF1R, CTSC, CTSD, CYBB, CYTH1, FUS, GIT2, GNB1, GNB2, GNB4, HLA-A, HLA-E, HMGB1, HNRNPA2B1, ICAM2, IFNAR2, IKBKG, IL2RB, INPPL1, IRAK4, IRF8, ITGB2, LMNB1, LYN, MECP2, MYD88, NFKB2, NRAS, PAFAH1B1, PLAUR, PRKCD, PTPN11, RAB7A, RAC2, RHOA, RPL35A, RPS19, SHC1, STAT1, STAT3, SYK, TGFBI, TTYH2, TUBA1A, VCAM1, VCP, VIM, YWHAZ
Column: media-1.xlsx-S6_-_PTMVar_-_Grb2-GENE

Genes (39): ADAR, ARF1, ARPC1B, CAMKK2, CAPN1, CD209, CDC42, CSF1R, CTSC, CTSD, CYBB, GIT2, HLA-A, HLA-E, HMGB1, ICAM2, IFNAR2, IKBKG, IL2RB, INPPL1, IRAK4, IRF8, ITGB2, LYN, MECP2, MYD88, PAFAH1B1, PRKCD, RAC2, RHOA, RPL35A, RPS19, SHC1, STAT1, STAT3, TTYH2, TUBA1A, VCAM1, VCP
Column: media-1.xlsx-S6_-_PTMVar_-_Grb2-PROTEIN

Paper: PMC11703206
